Source: Rummagene, which extracts columns of genes from supplementary tables. Genes are given as human symbols even where the study used another organism, and not in the table's order.

Genes (11): STAT6 TLR6 TTC19 HLA-DRB1 GNGT2 SLC22A5 MPI HLA-DRB5 HLA-DQA1 DECR2 LNPEP
Column: 12890_2020_Article_1303.nxml--Gene_name
Caption: From technique and biological validation from these independent datasets, there were a number of **1**  Integrative genomics analysis highlighted 11 highlighted genes contributed to moderate-to-severe asthma riskHLA-DRB5HLA-DRB1GNGT2HLA-DQA1SLC22A5STAT6MPITLR6DECR2LNPEPTTC19

Paper: PMC7568423
